Paper: PMC2671288
Gene lists read by software from the paper's tables and supplementary files (Rummagene). Names were converted to human gene symbols, whatever the organism studied; row order is not kept.

Column: v1.xml-Table_2-Gene
Genes (5): TBX5, IHH, AGTR1, GP1BA, CETP

Column: v1.xml-Table_3-Gene
Genes (10): CFH, VEGFA, TRAF2, IL1B, EPO, FZD4, IL1A, ALDH2, HIF1A, EPAS1
